Paper: PMC5121468
Source: Rummagene, which extracts columns of genes from supplementary tables. Genes are given as human symbols even where the study used another organism, and not in the table's order.

Column: MI2016-8491956.nxml--Characterization_of_induced_Breg
Genes (7): CD19, CD5, CD38, IL10, NT5E, CD24, CD27
